Paper: PMC10943118
Source: Rummagene, which extracts columns of genes from supplementary tables. Genes are given as human symbols even where the study used another organism, and not in the table's order.

Column: 41537_2024_457_MOESM2_ESM.xlsx-Table_S8-Unnamed_2; 41537_2024_457_MOESM2_ESM.xlsx-Table_S9-Unnamed_2
Genes (1587): FOXC1, ASCL3, GSX2, ZNF431, FOXO4, BHLHE41, ZNF169, ZNF677, CREB3, GATA6, DMRT2, CEBPZ, BARX2, MYRF, HOXD10, FIZ1, RORA, UNCX, KDM2B, ZNF565, ONECUT1, HOXC8, ZNF541, ZNF598, HSFY1, ZGPAT, ZNF511, ZNF92, FOXO6, ZNF140, POU3F1, ZNF816, MGA, GBX2, SOX9, XBP1, NCOA1, ZNF654, ZNF695, SOX1, ZNF212, CTCFL, ZNF736, MYF6, HES6, ATOH1, NEUROG3, HOXB6, DPF3, TEAD1, HOXD8, NR1H2, ZNF891, ZNF142, E2F3, EN2, HOXD3, SNAI1, IRX4, ZSCAN2, ZNF222, PRR12, FEZF1, ZNF461, PHOX2B, ESX1, ZBTB33, ZNF705B, HOXC4, MXI1, TFEB, PDX1, SOX3, SIX2, FOXE1, POU4F3, ISL1, FOXA2, DLX6, HSFY2, ZNF823, POGK, FOXP3, ZNF316, MTF1, VEZF1, ZNF883, ZFP2, LHX6, ZNF792, ZNF615, SIM2, ETS1, FOXN3, NR1H4, ZNF853, ATF5, TBX22, ZNF786, JAZF1, ZNF383, HES2, ZNF697, ZNF12, PRDM13, ZNF174, MITF, TBX5, DACH2, SKOR2, ZNF577, HHEX, ZNF621, AR, ZNF343, ZNF529, ZNF646, TBX21, FOXR2, ZNF746, ELF5, STAT1, TRERF1, GBX1, ZNF235, CEBPE, POU3F4, LMX1B, FOXO1, DBX1, ZNF536, SPIC, ZIC4, MAF, ZNF415, TCF3, EBF3, PKNOX1, ZNF84, SP140L, KLF3, ZNF317, ZXDB, ZBTB7C, SOX8, HIVEP1, RLF, ZNF17, TAL2, DDIT3, LYL1, ZNF286A, ZNF440, ZBTB25, ZIC1, AEBP2, ZNF586, PROP1, ZNF407, SIM1, NEUROD4, RUNX2, FOS, ZNF134, NAIF1, CEBPD, NFE2, HINFP, CREB5, GATA1, DRAP1, ZKSCAN1, ZFHX3, PAX1, NEUROD1, HMGN3, HOXA4, MYSM1, ZNF625, ZNF555, ZNF391, TSHZ2, ZNF827, ZNF41, ZZZ3, ZNF878, ZNF641, CIC, ZNF821, MYB, ZNF688, ZNF844, TFAP4, ARID3B, ZNF135, ZNF680, CEBPB, LHX3, ARID5A, ZNF45, MLXIP, ZNF585A, ZNF14, ZNF233, E2F2, ZFP90, SP7, CTCF, ZNF581, ZNF587B, FOSL2, SOX17, ZNF91, FOSL1, IKZF1, ERF, HSF5, MEOX1, ZNF10, EHF, GSC, DNTTIP1, UBP1, SETDB2, ZNF469, XPA, ZNF860, POU2F2, RFX5, ZNF318, NANOG, SOX4, ZNF236, ZNF761, THAP10, ZNF662, FOXP4, ZNF214, RBPJ, FOXI2, TCF15, MXD1, PLAG1, ZNF93, ZNF322, IRX2, NR3C2, SCAND3, ZNF441, PLSCR1, KLF11, CLOCK, ZNF217, ZNF676, SMAD5, ZFPM2, YY2, FOXD4L5, TBX2, NR2E1, RFX6, ZFP91, ZNF747, ZNF829, HES7, ZNF679, SOHLH1, ZNF730, OTP, BATF3, BMAL1, ZNF684, ZNF660, GTF2IRD1, ZNF165, ZNF81, IRF9, KMT2A, ZNF789, FOXI3, ZNF696, SOX14, TP63, ZNF585B, ZNF221, SCMH1, ATMIN, ZNF112, ZNF620, HOXB2, GFI1, NR0B1, ZNF703, ZNF273, ZNF276, ZNF324, FOXO3, CEBPG, KLF6, ZNF512B, ZNF514, CBX2, ADNP, ZNF687, POU5F1B, POU5F1, NKRF, FOXL1, KLF5, GPBP1L1, FAM170A, ZNF557, SP4, SOX2, ETV6, AHRR, LHX5, HOXB5, GATA3, SHOX, ZKSCAN7, ZNF57, ZNF397, ZBTB1, GTF2B, HOXA2, NME2, BACH2, SATB1, ZNF384, ZNF280D, ZNF439, ZNF350, ZNF467, SIX6, BHLHE23, MSANTD4, GLI1, ZNF711, FOXK2, RAX2, ZNF207, BACH1, PATZ1, TGIF2LX, SRCAP, MAFF, KLF16, EOMES, MBD1, ZNF597, ZNF567, HSF4, LCORL, ZNF653, HMBOX1, LBX2, PAX8, GLI2, RARB, HMX1, CREB1, ZNF98, RUNX3, MAFG, ZNF587, BBX, ZNF267, FOXJ1, AHDC1, TIGD3, PURA, FOXD4, KLF8, SKOR1, ZBTB7A, ZXDC, HAND1, TSC22D1, ZNF561, TFE3, SNAI2, FOXP2, CRX, ESRRB, SMAD4, ZNF491, ZNF845, E2F5, ARID5B, ST18, THAP12, HOXA1, SPEN, ZNF74, MTERF4, ATF7, ZNF285, ZNF777, MAX, CDC5L, ZNF493, ZNF503, HOXD11, DRGX, ZKSCAN5, ZNF182, PRDM16, KLF17, HMGA2, MTERF3, ZNF75D, ZNF793, ZNF772, ZNF800, PEG3, KAT7, HELT, NFIC, ZNF154, ZNF808, MEIS3, ZNF304, ZSCAN31, ZNF502, NOBOX, ZNF117, ZNF30, ZNF449, MYPOP, NR2C1, ZNF432, ZNF77, ZFP37, ZNF200, FOXF1, BSX, ZNF175, AHCTF1, ZNF718, NFIA, PA2G4, ZNF544, ZNF551, ZNF483, ZBTB46, HOXB3, ZNF428, USF3, RHOXF1, ZFP1, PROX2, PKNOX2, ZNF460, ARGFX, GATA4, ZNF714, ZNF333, MEF2D, ZFP42, OLIG2, ZNF260, ZNF737, ZBTB37, ETV4, VSX1, IRX1, IRF5, CENPB, ZNF211, PHF21A, PRDM1, MKX, MBNL2, EMX1, TCF7L2, TFDP3, ADNP2, HOXD1, ZNF382, PBX3, MBD2, SNAPC5, SNAPC2, LEUTX, RELA, MESP2, BAZ2B, ELK4, PHOX2A, JUNB, ZBTB5, MLX, ZNF234, HSF2, NR3C1, ZNF559, RXRA, ESR2, FOXN2, ZEB1, THAP9, NR6A1, ZBTB44, NR1D2, ISL2, E2F1, SP110, ZNF841, DPRX, OVOL3, ZNF532, PREB, DBX2, HOXD9, E2F4, LEF1, RUNX1, GTF3A, ZNF26, OLIG3, TBR1, DBP, RBPJL, ZHX1, ZNF202, ZSCAN32, SIX4, SOHLH2, NFXL1, TEAD2, ZNF655, ZNF540, BARHL1, MYOG, MYBL2, SP3, ZNF606, ZNF266, TBX15, ZNF444, IRF4, TOPORS, ZNF80, ZNF100, ZNF398, THAP4, ZNF7, ZFHX4, ZNF787, BATF, EBF1, HOXB9, KLF10, JRK, ZNF195, ZNF124, ZNF683, HDX, ZNF225, SON, ZNF704, PRRX2, BHLHA15, VSX2, DUXA, ZNF710, ZNF181, PROX1, CASZ1, ZNF205, ZFX, ZNF576, ZNF385B, EGR3, NR1D1, ZNF584, DMTF1, ARID2, POU4F1, ZNF570, SP8, HIF3A, TSHZ3, ZNF284, ZNF611, GTF2IRD2, TIGD4, SMAD3, ZNF649, PLAGL1, ZNF699, KCNIP3, ZNF669, NEUROD2, ZSCAN10, SOX10, ZNF705D, EN1, ZNF76, ZNF652, MECOM, ZNF121, HOXA3, ZNF600, ZNF709, BARX1, GABPA, ARHGAP35, ZNF664, LCOR, ASCL4, JRKL, CREB3L4, ZNF700, PRDM12, ZNF239, MIXL1, ZNF232, AEBP1, PRDM14, SOX30, ZNF805, MAFK, ASH1L, ZNF416, DMRTA2, NR5A1, ZNF365, STAT4, PGR, ZEB2, DMRT3, ZNF419, CCDC17, PPARD, ZNF251, TP73, VAX1, ZNF69, ZNF257, NCOA3, ZNF33B, ZNF219, SP140, TFAP2C, PAX5, RHOXF2, MSX1, POU3F3, BMAL2, ZHX2, ZNF71, L3MBTL1, NR2F6, HOXB13, ARID3C, FOXR1, SMYD3, ZNF728, ARNT2, ZNF713, ZNF770, REL, EBF4, NEUROG2, ZNF177, GATAD2A, ZNF480, NFATC1, NRL, ZBTB9, DMRTA1, GFI1B, THRA, TIGD1, ZNF506, MTF2, ZNF780A, BHLHA9, MBD6, ZNF442, FOXL2, HOXA9, MTERF1, PPARA, NPAS2, ZNF484, TLX3, MSX2, ZNF678, MBD3, NR4A3, REXO4, ZNF136, ZNF420, OLIG1, IRF8, ALX4, PBX2, PLAGL2, NR4A2, PRDM4, LIN54, ZNF16, ZSCAN4, ZNF283, PITX2, ZSCAN22, STAT5A, BRF2, ZNF740, ZNF66, DOT1L, ZNF813, ZBTB16, ETV1, ZNF732, RFX4, CREM, ZNF592, ZNF347, TGIF1, ATF6B, ZNF20, GLMP, TFAP2B, ZBTB45, PPARG, ZNF331, ZNF436, ZNF274, ZNF880, ZNF341, ZBED1, IKZF5, ZNF607, THAP2, ZNF724, ZNF268, USF1, PAX9, TRPS1, IKZF3, DMRTB1, POU5F2, FEV, ZSCAN30, PHF20, HES5, BARHL2, ZNF548, ZNF408, HEYL, HOXC10, SOX6, ZNF90, ZNF354A, SNAI3, BPTF, PRDM10, NR1H3, ZNF517, HSF1, ZNF608, TFCP2, TFDP2, ZNF613, CSRNP3, GMEB2, ZNF790, ZNF705G, ZNF394, ZNF692, OSR2, HEY2, NANOGP8, CENPA, SALL2, FOXQ1, ZBTB40, FOXN1, SLC2A4RG, DR1, ZNF831, NFATC2, MYF5, CSRNP1, RBCK1, ZNF300, NR2F1, ZNF155, ZNF554, ZNF614, THRB, ZNF24, CDX4, TBX3, ZKSCAN4, SOX7, ZNF668, ZNF487, ZNF492, ZNF572, TCF24, DMRT1, ZNF619, ZNF490, SPI1, NHLH2, TBPL1, ZNF530, ARID3A, ZNF765, NACC2, JUN, ZNF417, HOXC5, CREBL2, PAX4, ZNF521, ZNF717, FLYWCH1, ZNF672, GCM2, TCF7, ZNF410, ZIC2, ZBTB32, MAFB, CARF, SALL3, ZNF573, ZNF519, FOXS1, MYOD1, ZFP69B, NFATC4, HOXC13, TGIF2LY, ZBTB18, NANOGNB, BAZ2A, ZFP14, ZNF569, ZNF644, SCML4, TIGD5, EGR1, ASCL2, MESP1, HES4, ZNF248, KLF7, ELK3, ETV3L, JUND, ZBED5, ZNF675, EVX2, ZNF594, THAP8, ZBTB34, ZNF516, PAX2, SOX13, TBX1, ZNF852, ZNF749, TCF12, ZBTB12, AHR, TFAP2E, ZNF528, HOXA10, ZBTB21, POU6F1, ZNF534, ZNF486, ZFP57, ZNF556, ZNF546, IRF2, TLX2, ZNF497, ZNF579, FOXD2, NCOA2, THYN1, NFAT5, ZNF750, KLF1, CXXC1, PRRX1, TLX1, SP1, DPF1, ESRRA, MYCL, ZSCAN5A, NR2F2, TBX20, HIC1, MSANTD3, ETV5, PRDM2, CREB3L3, FOXB2, MZF1, TERB1, HNF4G, ZBTB7B, ZFP64, ZFP82, TF, E2F8, TEF, ZBTB47, VDR, ZNF253, TIGD6, ZNF208, ZNF337, FOXF2, THAP1, ZSCAN16, ZBTB4, ZNF280A, HMG20A, ZMAT4, E2F7, TBP, RFX8, DEAF1, HMX2, ZNF385A, L3MBTL3, NFYB, LHX4, DLX2, CDX1, NEUROD6, GSC2, RBAK, ZNF639, SPIB, CAMTA1, THAP11, HOXA5, ZNF157, ZNF564, ZNF610, ZNF324B, ZNF562, ZBTB39, MYBL1, ZBTB35, ZNF560, ZNF689, ZFP41, ZNF48, RFX2, ZBTB17, RHOXF2B, TERF2, TET3, GLI3, PBX1, JDP2, SIX3, ZNF226, BCL11A, ZNF28, PAX3, ZNF404, ZNF671, MYNN, TBXT, GTF2IRD2B, STAT3, YY1, TCF7L1, CEBPA, SPDEF, FIGLA, ZNF148, ZNF197, TIGD7, ZNF784, LMX1A, MNT, ZNF596, ZNF580, ZIM3, FOXB1, ZBTB14, ZNF599, RXRB, ZBTB48, GZF1, GLIS2, IKZF2, ZNF254, ZNF837, ZNF566, ZNF474, ZNF32, ZNF527, ZNF423, ZNF764, EEA1, CPXCR1, ZFP62, THAP7, ZUP1, TCF21, NPAS3, ZHX3, TWIST1, ZFY, ZNF223, FOXK1, HLF, ESRRG, HIVEP3, HMG20B, ZSCAN18, ZNF35, ZNF518A, TERF1, MEIS2, ZFP28, KLF15, MBD4, ZNF682, SAFB, ZNF180, LHX2, ELF1, ZNF507, PRDM15, ZNF479, SREBF2, SRY, ZNF44, ZNF843, PAX7, ATF2, ZNF665, FOXG1, ZNF426, ZNF721, FOXD4L3, ZNF471, ZNF618, ZNF264, CPEB1, ATF4, PURB, FOXD4L4, HOXA7, TCF23, POU6F2, HOXB4, MEF2C, ZNF766, ZNF425, OTX1, VENTX, BHLHE22, MXD4, AKAP8L, ZNF589, GLYR1, FOXI1, ZNF768, PAX6, CREB3L1, CUX2, HIVEP2, ZNF385C, ZNF799, IRF7, ATOH8, RAG1, DZIP1, CC2D1A, ZNF674, ZNF525, RFX7, ZNF107, GRHL1, PHF1, DLX1, MLXIPL, ZBTB11, TFAP2A, HOXD13, ZNF626, STAT6, NR5A2, FOXJ3, ZNF418, ZNF630, ZNF583, ZBED2, NFYC, ZNF526, LIN28A, ZNF875, GLI4, WT1, ZNF850, EPAS1, ZNF34, FOXE3, MEOX2, ANHX, GATAD2B, MECP2, NFIL3, PRDM6, ZNF782, HES1, ZNF776, TCF20, ZNF296, ZBTB49, HMGA1, CENPT, ZNF691, ALX3, ZNF138, SETBP1, PURG, IRF3, ZNF430, PCGF6, TSHZ1, ZNF783, ZNF550, RFX3, ZBTB8B, ZNF362, ZNF396, FOXP1, ZNF443, ZNF85, SGSM2, ZNF729, ZNF701, TAL1, CHAMP1, KDM5B, YBX3, DLX4, AIRE, HLX, HBP1, FOXD4L1, OSR1, ZFAT, TBPL2, BCL6B, PIN1, KCMF1, ZBTB38, ZNF280C, THAP6, ZNF160, ZNF263, DLX3, CDX2, ANKZF1, NR2C2, NFX1, CXXC4, SAFB2, ZNF780B, ZIM2, ZNF616, ALX1, SPZ1, TCF4, ZSCAN1, IKZF4, ZNF454, EGR4, GSX1, ZNF547, ZNF496, GRHL3, SHOX2, HNF1A, ZNF277, NFKB1, ZFPM1, PITX3, ZNF648, KLF13, E4F1, LIN28B, ZNF785, SOX15, HOXB7, SP100, LTF, RFX1, ZBTB10, TBX4, IRX6, ZNF326, ZNF558, HOXD4, ARX, ZNF433, ZBTB6, ZKSCAN8, SNAPC4, ZNF132, ZNF574, FEZF2, ZNF624, ZNF707, EMX2, ZNF771, ZNF623, RXRG, ZNF358, MEF2B, HOXA11, ZNF33A, ZNF575, ZNF446, ZNF213, THAP5, ZNF451, PRDM8, ZNF726, HOXB8, NPAS1, ZNF681, HOXC6, ZNF215, PRDM5, HSFX1, ZNF846, ZNF224, SP2, HOMEZ, USF2, ZNF101, TEAD4, BHLHE40, FOXM1, NPAS4, BATF2, ZKSCAN3, ZNF568, ZBTB42, RARA, CENPS, ZNF256, LBX1, ZNF879, ZNF146, ZNF275, ZBTB26, TP53, ZNF25, ZNF735, ELF2, PRMT3, IRF6, ZNF888, STAT5B, ZNF429, ZNF582, ZBED3, ZNF609, MAFA, VAX2, GMEB1, HOXA6, RELB, ZNF716, ZNF438, ZNF18, DLX5, TFCP2L1, TWIST2, ZNF501, CSRNP2, OVOL1, SRF, NR4A1, FOSB, ZNF250, ZNF83, GPBP1, GCM1, OVOL2, ATF6, KLF12, SOX18, YBX1, ZNF518B, ZSCAN21, SETDB1, ZKSCAN2, ZBED4, AKAP8, HAND2, DNMT1, ZNF512, OTX2, ZNF804A, HEY1, MEF2A, SATB2, POU2AF1, ZNF133, GLIS1, ERG, ZNF830, ZNF578, ZNF346, ETS2, FBXL19, BNC2, PITX1, ZNF727, ZNF23, TEAD3, ZNF75A, TET2, LHX9, ZNF311, FLI1, ZNF778, EGR2, SP6, HOXA13, ZNF334, ZNF510, TRAFD1, ATF1, SOX12, REPIN1, GATA5, CBLL2, ZNF3, ZMAT1, ETV3, ZNF43, SIX1, NFIX, ZNF775, KIN, TBX6, FOXJ2, ZFP69, TTF1, GRHL2, NR1I2, ZSCAN9, MYT1L, NHLH1, EVX1, SIX5, INSM1, ZNF473, MYT1, SMAD1, RAX, GATA2, ZNF302, ZSCAN25, ZNF552, HES3, ZNF667, MSANTD1, ZNF319, NFIB, ZGLP1, IRX5, YBX2, TIGD2, ZNF513, WIZ, FOXN4, ZNF70, AKNA, KLF4, ZBTB24, ZSCAN5B, HOXC11, ZNF184, NRF1, NFYA, POU4F2, SALL4, ZSCAN20, ELF4, ASCL1, ONECUT2, HOXD12, MYC, ZFP3, ZIC5, NR1I3, SOX5, ZSCAN5C, MEIS1, ZNF774, CUX1, ZBED11, ZNF292, ZSCAN12, E2F6, ZNF354B, ZSCAN29, HNF4A, MNX1, BCL11B, IRX3, ZNF524, ZNF563, CAMTA2, ZNF500, ZFHX2, ZNF706, ELF3, NFE2L1, ZSCAN26, FOXA1, ZNF282, SP5, TFDP1, ZIK1, ZBTB3, CREBZF, PTF1A, SREBF1, RARG, MYCN, ZNF230, ZNF414, ARNT, FOXH1, FOXD3, PRDM9, KDM2A, ZNF367, HMX3, BCL6, MAZ, ZNF629, ZNF281, ZNF143, MSC, FOXD1, ZNF22, ZNF836, ZNF628, ETV2, CENPX, SKIL, RORB, SOX11, ETV7, HIC2, ZNF865, ZNF470, ZBTB41, GLIS3, ELK1, ZBTB8A, POU3F2, ZBTB43, ZNF627, CXXC5, ZFP92, ZNF395, CGGBP1, ZNF354C, TBX18, ONECUT3, KLF2, CREB3L2, ZNF335, SCRT2, ZBTB2, NFE2L3, ZBTB22, ZNF345, ZNF605, HIF1A, ZNF571, ZNF445, ZNF763, ATF3, ESR1, TMF1, ZNF549, BNC1, MYRFL, SOX21, HOXC9, ZFP30, ASCL5, POU2F3, TBX10, ZBTB20, ZNF79, IRF1, FOXA3, MTERF2, ZNF705A, ZNF485, SALL1, NFATC3, NOTO, INSM2, ISX, ZNF366, POU2F1, ZNF468, PBX4, HESX1, L3MBTL4, ZSCAN23, HOXC12, NFKB2, TET1, ZNF19, ZC3H8, ZNF320, DMBX1, ZNF814, ZXDA, RORC, SP9, ZNF227, ATOH7, FOXC2, ZNF114, POU1F1, TPRX1, REST, TFEC, LHX8, NFE2L2, FERD3L, EBF2, ZNF804B, ZNF462, NEUROG1, ZNF543, MSGN1, ZNF791, TFAP2D, RREB1, ZNF287, CHCHD3, HOXB1, STAT2, SMAD9, TBX19, MXD3, DMRTC2, KLF9, ZNF189, ZIC3, ZNF37A, ZNF385D, ZNF99, TGIF2, ZNF141, RBSN, THAP3, ZNF329, ZNF835, ZNF773, ZNF708, TCFL5, SKI
